Gene lists read by software from the paper's tables and supplementary files (Rummagene). Names were converted to human gene symbols, whatever the organism studied; row order is not kept.

Genes (10): ADH1A, ATP5F1D, BBS4, COX4I1, CYC1, EHHADH, MTIF2, NDUFS7, PAICS, PGBD3
Column: v1.xml-Table_1-Gene

Genes (7): ATP5F1D, ATP5MG, ATP6V1H, COX4I1, CYC1, NDUFS7, SDHA
Column: v1.xml-Table_5-ID

Genes (5): ACOX1, ADH1A, ECI1, ECI2, EHHADH
Column: v1.xml-Table_6-ID

Paper: PMC2956591
